Gene lists read by software from the paper's tables and supplementary files (Rummagene). Names were converted to human gene symbols, whatever the organism studied; row order is not kept.

Genes (10): PHF20, MAST2, LRRC37B, TTC19, ZNF671, HELZ, FCHSD2, AHNAK, FANCC, NUP93
Column: 13058_2018_1022_MOESM6_ESM.xlsx-Sheet1-Unnamed_2
Caption: were performed for both tumours of patients IM4, IS10, and IS11. A total of **6**  Table S4. Overview of the shared fusion transcripts in patient IM4, IS10, and IS11. (XLSX 13 kb)

Genes (9): MYO1D, CEP250, CNTNAP2, RAB6A, PRKCA, SSH2, SPAG1, DDHD2, GNA13
Column: 13058_2018_1022_MOESM6_ESM.xlsx-Sheet1-Unnamed_3
Caption: were performed for both tumours of patients IM4, IS10, and IS11. A total of **6**  Table S4. Overview of the shared fusion transcripts in patient IM4, IS10, and IS11. (XLSX 13 kb)

Paper: PMC6085699
